Paper: PMC11914609
Gene lists read by software from the paper's tables and supplementary files (Rummagene). Names were converted to human gene symbols, whatever the organism studied; row order is not kept.

Column: 44318_2025_367_MOESM1_ESM.pdf-3-Unnamed_4
Genes (14): CHMP3, CHMP5, CHMP6, CHMP7, HGS, IST1, PDCD6IP, SNF8, TSG101, USP8, VPS25, VPS28, VPS36, VTA1
